Paper: PMC4376311
Gene lists read by software from the paper's tables and supplementary files (Rummagene). Names were converted to human gene symbols, whatever the organism studied; row order is not kept.

Column: v1.xml-Table_1-Cytokine
Genes (12): LIFR, IL6, CRP, IL10, IL17A, IL4, IL6R, IL13, IL2, IL18, LIF, MIF
